Paper: PMC10173779
Gene lists read by software from the paper's tables and supplementary files (Rummagene). Names were converted to human gene symbols, whatever the organism studied; row order is not kept.

Column: mmc2.xlsx-A_Zinc_related_genes-Unnamed_1
Caption: Supporting Table S2
Genes (455): AASS, ABCD3, ACADM, ACP5, ACSM5, ACTC1, ADAM28, ADAMTS14, ADAMTS5, ADAMTS6, ADAMTS7, ADAMTSL1, ADAP2, ADGRF3, ADH6, ADM, ADORA2B, ADRB2, AGT, AICDA, AKAP12, ALDH2, ALOX5, ALOX5AP, AMBP, AMOT, AMPH, AMY2B, ANK1, ANK2, ANTXR1, ANXA8L1, AOC3, AOPEP, AOX1, AP3B2, APELA, APLP1, APOL1, APOL2, AQP1, ARL4D, ASIC1, ATAD3C, ATP6V0E2, B4GALNT1, BACE2, BAHCC1, BCL2L15, BDKRB2, BMERB1, BMF, BMP2, BMPR1B, C3, C5, CA12, CA13, CA3, CACNA1D, CASP1, CCN1, CCN5, CD109, CDC16, CDCP1, CDK20, CDKN1A, CDKN1C, CEACAM19, CELF6, CERK, CFI, CLDN4, CLIP2, CLIP3, COL11A1, COL15A1, COL18A1, COL4A3, COL4A4, CP, CPE, CPEB4, CPM, CRABP2, CRYAB, CRYZ, CSF1, CTTNBP2NL, CXADR, CYP4F11, CYP4V2, DAB2, DBT, DDC, DDIT3, DDX20, DGKG, DIO2, DIP2C, DMBT1, DNAJB4, DNM3, DNTTIP2, DPH5, DPYD, DTX4, DZIP1, ECM1, EDIL3, EDN2, EFEMP1, EGF, EGLN3, ELF3, ENPEP, EPHA6, EPHB1, ETHE1, ETV4, EVI5, F2RL1, FBXL7, FGB, FGF9, FGFBP1, FKBP6, FLG, FN1, FOXC2, FOXL1, FRK, FYN, GAS7, GBP2, GDAP1, GDF15, GJB2, GLDC, GLI1, GLI2, GLIPR1, GNAI3, GOLGA1, GOLGA2, GPC6, GPRASP3, GPRC5A, GPSM2, GRIN2A, GSTO2, GTF2B, GXYLT2, HCK, HDAC10, HIPK1, HLA-B, HLF, HNF4G, HS2ST1, HSPA12A, ID4, IGFBP3, IL11, IL6, ILDR2, IRS2, ITGA2, ITGB3, ITGB4, ITGB5, ITGB6, ITPR1, JDP2, KHK, KIF26B, KIF7, KISS1, KITLG, KLF4, KLF7, KLF9, KRABD1, KRT4, LAMA1, LAMP1, LIMS2, LMO1, LPAR1, LRRC8D, LRRK2, MAGEB2, MAGEE1, MAP3K1, MAP7, MAPK11, MAPRE3, MARCKS, MATN3, MCC, MCF2L, MELTF, MGLL, MISP, MLLT11, MME, MMP16, MMP17, MMP19, MTF2, NAB1, NBPF1, NEFL, NEGR1, NEK11, NES, NEXN, NLRP1, NLRP3, NMI, NOG, NOTCH1, NPPB, NR1H4, NRGN, NTM, OAS1, OSBPL1A, OXTR, PABIR1, PALM, PAPPA, PAPPA2, PARD3B, PARP8, PC, PCDH1, PCDH9, PCID2, PDE1C, PDGFRB, PDK4, PDP1, PGCKA1, PGPEP1, PHEX, PHOSPHO1, PID1, PKN2, PLA2G4C, PLAAT3, PLAUR, PLPP4, PMP22, PNPLA4, PPARGC1A, PRDM5, PRKACB, PROM1, PRTN3, PSTPIP2, PTCH1, PTGES, PTGFR, PTGR1, PTH1R, PTHLH, PTK2B, PTPRB, PTPRU, RABGGTB, RAP1A, RASGRP1, RELN, RHOB, RHOC, RIMS2, RNASET2, RNF122, RNF128, RNF182, RNF24, RNPC3, RPAP2, RPH3AL, RPS27L, RPS6KA2, RTN4RL2, RUNX2, RWDD3, RYR2, S100A1, S100A6, S1PR1, SAA1, SAA2, SALL3, SARDH, SCAMP5, SCGB1A1, SEC22B, SEMA3B, SERPINB2, SLC16A10, SLC16A4, SLC1A1, SLC1A3, SLC22A2, SLC2A1, SLC30A7, SLC39A8, SLC3A2, SLC43A3, SLC7A5, SLCO1A2, SLCO1B3, SNAP25, SOBP, SORT1, SOX13, SOX4, SPIRE2, SRGAP3, SSX1, ST3GAL4, STC1, STK24, STOM, SULT1A1, SYBU, SYTL4, TAF13, TAGLN, TCF4, TCF7, TENM2, TFPI2, TGFA, TLL2, TLR1, TLR6, TMC5, TMEM163, TMPRSS15, TNFRSF13C, TPPP, TRAF1, TREX2, TRIB3, TRIM2, TRIM22, TRIM55, TRIM73, TRMT13, TRPM2, TRPM3, TRPS1, TSPAN5, TTLL11, TUBA1A, TUBGCP3, UBE2L6, UBR1, USP33, VDR, VEGFA, WDR47, WNT2B, WNT5A, WNT7B, WT1, YPEL2, YPEL3, ZBED2, ZBTB26, ZC4H2, ZFP2, ZFP37, ZFP82, ZFPM2, ZIC2, ZIC5, ZMAT3, ZNF121, ZNF132, ZNF134, ZNF17, ZNF185, ZNF211, ZNF221, ZNF230, ZNF256, ZNF257, ZNF264, ZNF283, ZNF285, ZNF304, ZNF324B, ZNF329, ZNF331, ZNF404, ZNF416, ZNF417, ZNF45, ZNF460, ZNF462, ZNF471, ZNF479, ZNF497, ZNF506, ZNF530, ZNF543, ZNF544, ZNF548, ZNF549, ZNF550, ZNF551, ZNF579, ZNF580, ZNF582, ZNF583, ZNF587, ZNF587B, ZNF594, ZNF597, ZNF599, ZNF606, ZNF615, ZNF644, ZNF658, ZNF667, ZNF679, ZNF688, ZNF71, ZNF727, ZNF749, ZNF75A, ZNF776, ZNF782, ZNF784, ZNF8, ZNF805, ZNF813, ZNF814, ZNF844, ZNF846, ZNF90, ZNF98, ZNHIT6, ZSCAN18, ZSCAN22, ZSCAN31, ZSCAN5A, ZZZ3

Column: mmc1.xlsx-LAMPH_vs_LAMPL_significant_gene-Unnamed_1
Caption: Supporting Table S1
Genes (958): AASS, ABCA5, ABCD3, ABITRAM, ACADM, ACP5, ACSL5, ACSM5, ACTC1, ADAM28, ADAMTS14, ADAMTS5, ADAMTS6, ADAMTS7, ADAMTSL1, ADAMTSL3, ADAMTSL4, ADAP2, ADGRB3, ADGRF3, ADH6, ADM, ADORA2B, ADRB2, AGT, AHCYL1, AICDA, AIFM2, AKAP12, ALDH2, ALOX5, ALOX5AP, ALX3, AMBP, AMIGO2, AMOT, AMOTL1, AMPD2, AMPH, AMY2B, ANGPTL4, ANK1, ANK2, ANKRD2, ANKRD29, ANKRD44, ANKRD7, ANO7, ANTXR1, ANXA8L1, AOAH, AOC2, AOC3, AOPEP, AOX1, AP3B2, APCDD1L, APELA, APLP1, APOC1, APOL1, APOL2, AQP1, ARAP2, ARFGEF3, ARHGAP29, ARID5B, ARL4D, ARMH4, ARRDC4, ASB2, ASIC1, ASPRV1, ATAD3C, ATOH8, ATP10A, ATP1A3, ATP6V0E2, ATP8A2, ATP9A, ATP9B, ATRNL1, B3GNT4, B4GALNT1, BACE2, BAHCC1, BBOF1, BBS12, BCL2L15, BDKRB2, BEND6, BMERB1, BMF, BMP2, BMP5, BMPR1B, BRINP1, C19orf18, C1QL4, C1QTNF1, C1orf21, C1orf226, C2, C3, C5, C6orf52, C7orf57, CA12, CA13, CA3, CACNA1D, CACNB4, CACNG6, CAMK1, CASP1, CASTOR2, CATSPER1, CC2D2A, CCDC18, CCDC191, CCDC62, CCDC69, CCDC80, CCM2L, CCN1, CCN5, CD109, CD177, CD226, CD33, CD82, CD83, CDC14A, CDC16, CDC7, CDCP1, CDH6, CDHR2, CDHR5, CDK14, CDK15, CDK18, CDK20, CDKN1A, CDKN1C, CDYL2, CEACAM19, CELF6, CELSR2, CENPV, CEPT1, CERK, CFAP126, CFAP144, CFAP221, CFAP44, CFAP57, CFI, CHAC1, CHRDL1, CHSY3, CILP, CITED1, CLDN23, CLDN4, CLGN, CLIP2, CLIP3, CLYBL, CNN1, CNN3, COL11A1, COL15A1, COL18A1, COL26A1, COL4A3, COL4A4, COL4A5, COL5A2, CORO2B, COXFA4L3, CP, CPE, CPEB4, CPM, CRABP2, CRACD, CRACR2B, CRB2, CRISPLD2, CRYAB, CRYZ, CSF1, CSRNP3, CST6, CTBS, CTTNBP2NL, CXADR, CXCL16, CYB561D1, CYFIP2, CYP4F11, CYP4V2, DAB2, DBT, DDC, DDIT3, DDIT4, DDO, DDX20, DEFB1, DENND2A, DENND2C, DEPP1, DERL3, DGCR6, DGKG, DHRS3, DIO2, DIP2C, DIPK1A, DLG2, DLG3, DMBT1, DNAAF3, DNAJB13, DNAJB4, DNM3, DNTTIP2, DPH5, DPYD, DRAM2, DSEL, DTX4, DUSP9, DYNC1I1, DYSF, DZIP1, ECM1, ECSCR, EDIL3, EDN2, EFCAB6, EFEMP1, EFNB3, EGF, EGLN3, EIF4E3, EIF5AL1, ELAPOR1, ELF3, ELMOD1, ELOVL3, EML6, ENAM, ENDOD1, ENHO, ENO3, ENPEP, EPHA6, EPHB1, EPHB4, ERLN, ERO1B, ETHE1, ETV4, EVI2A, EVI5, EXTL2, F11R, F2RL1, FA2H, FAM149A, FAM171B, FAM186B, FAM229B, FAM241A, FAM241B, FAT2, FBXL7, FBXO44, FBXO6, FDXACB1, FGB, FGF9, FGFBP1, FILIP1L, FKBP6, FLG, FN1, FNBP1L, FOLR1, FOXC2, FOXL1, FOXO6, FPGT, FREM2, FRK, FRMD3, FRMPD2, FRMPD3, FRY, FSD1L, FSTL1, FUT1, FYN, G0S2, GAL3ST1, GALNT11, GALNT3, GALNT9, GAS6, GAS7, GASK1B, GBP2, GCNT3, GDAP1, GDAP1L1, GDF15, GJA3, GJB2, GLDC, GLI1, GLI2, GLIPR1, GLMN, GNAI3, GOLGA1, GOLGA2, GPC6, GPER1, GPNMB, GPR137, GPR15, GPR162, GPR173, GPR63, GPRASP3, GPRC5A, GPRC5B, GPSM2, GPT2, GRIK4, GRIN2A, GRIP1, GSAP, GSTM2, GSTM4, GSTO2, GTF2B, GUCA1C, GXYLT2, HABP4, HCK, HCN4, HDAC10, HFE, HGD, HID1, HIPK1, HLA-B, HLF, HLX, HMGN5, HNF4G, HOXC11, HPD, HS2ST1, HS3ST5, HSPA12A, ICAM2, ID4, IER5L, IFI35, IFI44, IFITM1, IGFBP3, IGFBP7, IGSF23, IL11, IL1R2, IL34, IL6, ILDR2, INSYN2B, INVS, IRS2, ISM1, ITGA2, ITGB3, ITGB4, ITGB5, ITGB6, ITM2A, ITPKA, ITPR1, JDP2, JHY, JPH2, KCNIP1, KCNJ15, KCNN4, KCP, KCTD4, KHK, KIAA0040, KIAA1217, KIF12, KIF26B, KIF5C, KIF7, KISS1, KITLG, KLC3, KLF4, KLF7, KLF9, KLHDC7A, KLHL14, KRABD1, KRT23, KRT4, KRT78, KRT79, KRTAP2-3, LAMA1, LAMB3, LAMP1, LARGE1, LCP1, LENG9, LGI2, LIMD2, LIMS2, LIPT2, LMO1, LOC728392, LPAR1, LRFN1, LRIG2, LRRC39, LRRC4C, LRRC75A, LRRC8C, LRRC8D, LRRIQ3, LRRK2, LTBP3, LUM, LYPD5, LYST, LZTS1, MAB21L3, MACROD2, MAGEB10, MAGEB2, MAGEE1, MAGI2, MAL, MAN1A1, MAP3K1, MAP7, MAP7D2, MAP9, MAPK11, MAPRE2, MAPRE3, MARCKS, MATN3, MBOAT7, MCC, MCF2L, MCOLN3, MCTP2, ME3, MEGF6, MEIOB, MEIS3, MELTF, METTL27, MFNG, MGAT4A, MGLL, MICAL2, MID1IP1, MIGA1, MIOX, MISP, MLLT11, MME, MMP16, MMP17, MMP19, MN1, MOGAT3, MOV10, MR1, MTF2, MTMR8, MTURN, MVB12B, MYEOV, MYH13, MYH14, MYL9, MYO1D, NAB1, NAXD, NBPF1, NBPF3, NCOA4, NEFL, NEGR1, NEK11, NEO1, NES, NEURL3, NEXN, NFKBID, NGEF, NIPAL1, NIPAL3, NKAIN4, NKX3-2, NLRP1, NLRP3, NME4, NMI, NOG, NOS1AP, NOTCH1, NPNT, NPPB, NR1H4, NRGN, NTM, NTN4, NUDT11, OAS1, OASL, OGDHL, OLFM2, OLFML2B, OR2T12, OR2T8, OR7D4, OR7E24, OSBPL1A, OSBPL6, OSCAR, OTULINL, OXTR, P4HA1, PABIR1, PADI1, PALM, PALM3, PANX2, PAPPA, PAPPA2, PAQR7, PARD3B, PARD6A, PARD6G, PARP8, PC, PCDH1, PCDH7, PCDH9, PCDHB16, PCDHGA10, PCDHGB7, PCID2, PDE11A, PDE1C, PDE6B, PDGFRB, PDK4, PDP1, PDZK1, PDZK1IP1, PFKFB4, PGBD5, PGCKA1, PGPEP1, PHEX, PHKA1, PHLDA3, PHOSPHO1, PID1, PIK3AP1, PIK3R6, PKN2, PKP2, PLA2G4C, PLAAT3, PLAUR, PLEKHG1, PLEKHH2, PLOD2, PLPP4, PMFBP1, PMP22, PNPLA4, POGLUT3, PPARGC1A, PPFIBP2, PPIL6, PPP1R14C, PPP1R3C, PRDM5, PRKACB, PRMT6, PROCA1, PROM1, PRR5L, PRRG4, PRSS12, PRTN3, PSTPIP2, PTBP2, PTCH1, PTCHD4, PTGES, PTGFR, PTGR1, PTH1R, PTHLH, PTK2B, PTPRB, PTPRH, PTPRR, PTPRU, PXDNL, QRFPR, RAB15, RAB17, RAB20, RAB3D, RAB42, RAB6B, RABGGTB, RADX, RAP1A, RASA3, RASA4, RASGRP1, RASL11A, RBFOX3, RCAN3, REEP2, RELN, RFTN1, RGL1, RGS5, RGS9BP, RHOB, RHOC, RIMS2, RINL, RNASEH2C, RNASEL, RNASET2, RNF122, RNF128, RNF182, RNF24, RNPC3, RPAP2, RPH3AL, RPS27L, RPS6KA2, RTCA, RTKN2, RTN4RL2, RUNDC3B, RUNX2, RWDD3, RYR2, S100A1, S100A6, S1PR1, SAA1, SAA2, SALL3, SAMD10, SAMD9L, SARDH, SASS6, SBK1, SCAMP5, SCARA3, SCGB1A1, SEC22B, SEMA3B, SEMA3G, SEMA5B, SERPINB2, SFRP4, SFXN2, SGPP2, SH3BGRL2, SH3BP1, SH3GLB1, SH3TC1, SKIDA1, SLC16A10, SLC16A12, SLC16A2, SLC16A4, SLC18B1, SLC1A1, SLC1A3, SLC22A2, SLC25A21, SLC25A24, SLC25A27, SLC2A1, SLC2A3, SLC30A7, SLC35A3, SLC39A8, SLC3A2, SLC43A3, SLC48A1, SLC68A1, SLC6A9, SLC71A1, SLC7A5, SLC9A9, SLC9C1, SLCO1A2, SLCO1B3, SLFN11, SLIT2, SLITRK4, SMC5, SMPDL3B, SNAP25, SNCG, SOAT2, SOBP, SORT1, SOX13, SOX4, SPAG8, SPATA1, SPEF2, SPHK1, SPIRE2, SPNS2, SPOCK1, SQOR, SRGAP3, SSC5D, SSX1, SSX2IP, SSX7, ST3GAL4, ST6GALNAC3, STAC3, STC1, STEAP2, STK24, STK26, STOM, STOX1, STRIP1, STX11, STXBP3, SUGCT, SULT1A1, SUN3, SYBU, SYCP2, SYCP2L, SYDE2, SYTL1, SYTL4, TAF13, TAGLN, TCF4, TCF7, TCN2, TDRD5, TEAD2, TENM1, TENM2, TESC, TEX22, TEX30, TFCP2L1, TFPI2, TGFA, TGFBR3, TGM5, THBS2, TIAM2, TIGD3, TIGD7, TKTL1, TLCD4, TLCD4-RWDD3, TLE2, TLL2, TLR1, TLR6, TM4SF18, TMC5, TMED5, TMEM121, TMEM163, TMEM167B, TMEM255B, TMEM47, TMEM52B, TMEM86A, TMEM86B, TMOD2, TMPRSS15, TMT1B, TNFRSF13C, TNN, TOX, TPPP, TRABD2A, TRABD2B, TRAF1, TRAM1L1, TRAPPC2B, TREX2, TRIB3, TRIM2, TRIM22, TRIM55, TRIM73, TRMT13, TRPM2, TRPM3, TRPS1, TSPAN1, TSPAN5, TSTD2, TTC39B, TTC9, TTLL11, TTLL7, TTYH2, TUBA1A, TUBGCP3, TYW3, UBE2L6, UBR1, UNC13D, UNC5B, USP33, USP38, UST, VAMP5, VDR, VEGFA, VEPH1, VPS37D, VSIR, VSTM1, VWA5A, WDR31, WDR47, WNT10A, WNT2B, WNT5A, WNT7B, WSCD1, WT1, XIRP1, YPEL2, YPEL3, ZBED2, ZBTB26, ZC4H2, ZFP2, ZFP37, ZFP82, ZFPM2, ZIC2, ZIC5, ZMAT3, ZNF121, ZNF132, ZNF134, ZNF17, ZNF185, ZNF211, ZNF221, ZNF230, ZNF256, ZNF257, ZNF264, ZNF283, ZNF285, ZNF304, ZNF324B, ZNF329, ZNF331, ZNF404, ZNF416, ZNF417, ZNF45, ZNF460, ZNF462, ZNF471, ZNF479, ZNF497, ZNF506, ZNF530, ZNF543, ZNF544, ZNF548, ZNF549, ZNF550, ZNF551, ZNF579, ZNF580, ZNF582, ZNF583, ZNF587, ZNF587B, ZNF594, ZNF597, ZNF599, ZNF606, ZNF615, ZNF644, ZNF658, ZNF667, ZNF679, ZNF688, ZNF71, ZNF727, ZNF749, ZNF75A, ZNF776, ZNF782, ZNF784, ZNF8, ZNF805, ZNF813, ZNF814, ZNF844, ZNF846, ZNF90, ZNF98, ZNHIT6, ZSCAN18, ZSCAN22, ZSCAN31, ZSCAN5A, ZZZ3

Column: mmc3.xlsx-List_of_95_genes-Unnamed_1
Caption: Supporting Table S3
Genes (95): ABCA5, ADAMTS7, ADM, ADORA2B, AMIGO2, APLP1, ATP8A2, ATRNL1, B4GALNT1, CACNA1D, CACNB4, CD83, CHSY3, CITED1, CLDN23, COL15A1, CXADR, CXCL16, DHRS3, DTX4, DYSF, EDIL3, EIF4E3, ELAPOR1, EPHA6, EPHB1, FAM171B, FBXL7, FGF9, GAS6, GJA3, GJB2, GPC6, HCN4, HLF, HLX, HOXC11, ITGB4, ITPKA, KIAA1217, KLHL14, LGI2, LMO1, MAL, MAN1A1, MAPK11, MAPRE2, MATN3, MMP16, NEGR1, NKX3-2, NOG, NTM, OSBPL6, PALM3, PANX2, PCDH1, PCDH7, PIK3AP1, PKP2, PMP22, PRSS12, PTHLH, PTPRU, RAB20, RAB6B, RBFOX3, RFTN1, RGL1, RNF182, RTN4RL2, RYR2, SCAMP5, SEMA5B, SGPP2, SLC16A2, SLC25A21, SLC39A8, SLFN11, SLIT2, SOBP, SPHK1, TESC, TGFA, TLL2, TMEM121, TMEM163, TMOD2, TPPP, UNC5B, UST, WNT5A, WT1, ZFPM2, ZIC2
